Paper: PMC11566899
Source: Rummagene, which extracts columns of genes from supplementary tables. Genes are given as human symbols even where the study used another organism, and not in the table's order.

Column: 12864_2024_10963_MOESM2_ESM.xlsx-Table_S1-Supplemental_Table_S1_List_of_subject_characteristics_in_this_study
Genes (11): C12orf57, C2, C3, C4A, C5, C6, C7, C9, CDK5RAP1, ID1, SUPT20H
